Paper: PMC8226857
Source: Rummagene, which extracts columns of genes from supplementary tables. Genes are given as human symbols even where the study used another organism, and not in the table's order.

Column: jcm-10-02549.nxml--Abbreviation
Caption: at the baseline before pregnancy and first IVIG infusion and in gestational week 6 (**Table 4**)  Mean difference of IVIG in changes in progression of sEV levels measured at baseline (S1) to sixth gestational week (S2)AnnexinVCD9CD63CD81CD4CD8CD45TRAILHLA DR/DP/DQHLA GFasLHsp70CD31CD142PLAPCAIXCAIXII
Genes (11): CD4 CD9 CA9 HLA-G TNFSF10 CD63 CD81 F3 CD8A PTPRC PECAM1

Column: jcm-10-02549.nxml--EV_Markers
Genes (10): CD63 TNFSF10 CD8A PTPRC CD9 CA9 F3 CD4 CD81 PECAM1
